Source: Rummagene, which extracts columns of genes from supplementary tables. Genes are given as human symbols even where the study used another organism, and not in the table's order.

Genes (8): NCAM1, PIK3CA, DDR2, FANCD2, BRAF, NF2, SDHC, WT1
Column: LSA-2020-00941.nxml--Gene
Caption: of over 214,499 bases (chromosome 9: 21,948,801–22,163,300) in the region covering CDKN2A and CDKN2B (**Table 4**)  Variant allelic fraction and estimated tumor cellularityEstimated Tumor Purity based on BRAF V600E allelic fractionBRAFPIK3CADDR2SDHCFANCD2NCAM1NF2KMT2C, MLL3WT1CDKN2A/B

Genes (90): BHLHE41, IREB2, TMPRSS6, ZNF101, IFI44L, CFHR4, DSPP, CSN2, ZNF569, GGN, RASGRP1, SHD, SLC16A12, EML2, LIX1L, HDDC3, HIVEP2, UBE4A, DOCK7, PKD1L3, ZZEF1, ADRM1, RRP12, TRIM21, MAP4, SMPD4, ZNF135, RINT1, POTEF, FAM47C, GLYCTK, CENPE, DMXL2, KCNK16, KRTAP10-9, NPEPPS, MBOAT4, CCR5, MYO15A, RBM4B, NCKAP5, CABIN1, GALNT5, AEBP2, ADAM2, SLC7A2, TULP3, CEL, PKD1, MCM8, TOX4, FBXL13, RABL6, SH3TC2, FSAF1, SLC9A8, PBX2, HMCN1, LILRB4, CARD10, FGF22, B3GNT3, KRTAP10-5, PITPNM1, MFHAS1, PPP4R4, HELZ2, MRPL34, FEZF2, TBKBP1, MATK, THSD7A, JRK, VAT1, NMD3, RGS12, ZNF337, KASH5, BDKRB1, DGKG, FBN3, SOS2, COPG2, GTPBP3, KRI1, IGSF10, FBXO40, MAST4, IL31RA, CDH23
Column: LSA-2020-00941_TableS2.xlsx-Table_S2-Unnamed_1

Genes (421): ADAMTS2, STK11IP, TMEM259, SPRY1, DDHD1, CYP27C1, ZNF431, EIF2B1, BRWD1, HAO2, SLC37A1, MMP9, KRT17, ZNF879, USP6, SAMD3, WSB1, AGAP6, LONRF2, TACR2, GHR, IRF5, GRAMD1C, PRRT3, LMBRD1, MPPED2, KCNU1, NDUFAF6, SCYL2, GALNT9, ZNF714, CNTN5, CHMP7, ZNF141, GALR3, MUC4, NDC80, PLEKHM1, TARBP1, MMP12, RLF, MMP17, WDR6, CEL, ZNF579, LRIF1, ERAP2, CDC45, RPL14, RAC1, MICAL1, RAB19, SP5, DKK2, XRCC5, KRT15, MOK, INTU, MARCKS, CASC3, OGFOD2, ATP8A1, CASP8AP2, PAPLN, CCDC154, SERPINH1, UNC5C, ZNF678, PEPD, USP54, RNF138, CDC25C, TAX1BP1, RAD9B, DNMT3A, SPRR4, GEN1, CYP2B6, METTL24, SND1, HEPHL1, ECT2L, CLCC1, NRG1, NUDT18, ZNF708, TAF1C, POLE2, ZNF732, ODF1, CTDP1, FAT1, EI24, TXLNA, TNXB, POLG2, LRRC24, CHADL, ABCA2, CHODL, SP8, NCAN, MECOM, RECQL5, CCDC69, NF2, PKD1, SNX9, TNRC6A, LILRA2, LYST, PTPRJ, GNAI2, BLM, IL1R2, HLA-DMB, TAF15, CELSR1, MRGPRX3, NEK6, ZNF91, GFM2, HIF3A, SPTB, NRDE2, MAST4, FAXC, CLEC9A, B4GALT2, XAGE3, SYNE2, UGT3A1, KDELR2, GRID2IP, CNGA1, KIF6, SUPT16H, FAM149A, MTAP, PKHD1L1, TOX4, MTMR6, RBM26, FRMD1, NFIB, MAST3, ZC3H12B, RTCA, ELANE, ZNF595, AOAH, CLEC14A, KHDC1, POLN, TRAM2, SLC6A18, PRB4, ZNF260, NAV3, GPM6B, ZFPM1, C6, FAT2, SETD4, RASSF3, SLC25A13, BTBD6, IDI1, PRAM1, LRTM3, KPNA7, KRT4, AAK1, TRIM64, PAXBP1, SH2B3, BTBD8, RB1, ZNF684, TMCC2, ZNF254, SCAMP1, MUC13, ACTN1, CSTL1, C20orf202, NARS2, ZNF420, RDH16, NHLRC1, ARHGDIG, MESP2, ZSWIM8, C21orf58, ZFP2, TOE1, EEPD1, MAP7D3, SH2B1, ASTN2, TGFB1I1, PRRC2B, FRMD6, SEC16A, NME8, HIVEP3, LRRC55, AGAP9, DZIP1L, NPHS2, ZNF721, DBF4B, LNP1, PPM1K, RNF19A, TMCO2, RGS14, HRNR, TET1, FAM163A, KLHL36, ZNF468, MYBPHL, CCDC136, LBP, ZNF92, ZNF484, DTYMK, APBB3, CD160, CCDC33, TARBP2, PLEC, ZNF273, SNX18, HLA-DPB1, EEF1D, OR51I1, CELF4, APOL3, DUSP6, PRB3, FCGBP, PASK, TMEM14B, DDX52, SLAIN1, TBATA, PPP1R9B, TECTA, CSF1, OVGP1, NFAT5, EXOC6, CHD8, PTCHD3, SYN2, CDK5RAP1, HAUS6, SLC37A4, IRX3, SLCO4C1, GPR75, CCDC77, UVSSA, OR4A16, ARL6IP1, TRIM39, SON, ELP3, DSPP, IMMT, GBF1, CEP250, SFI1, EPG5, PPP1R3A, MLLT10, ABCA8, PIEZO1, ZNF395, FCRL1, MADCAM1, GHDC, LRRC71, ROBO4, POFUT1, ADAM28, PIKFYVE, ST3GAL3, ILDR1, LCORL, BTG3, LRPPRC, CEP290, PGM1, VPS13C, CCDC158, ZBBX, FAM47A, KRTAP6-3, KLK3, SLC33A2, PROM1, CLIP2, ABHD1, ACTR6, ESYT1, RCAN1, ANK2, ZNF493, METTL18, ZNF787, SBK2, CCM2L, RBBP6, PLEKHB1, DIS3, KRTAP4-11, SKI, FBXO48, PABPC1, OR2T35, MRPL30, TMEM151A, NOMO2, IFT88, CD1A, PCNT, PCDHGC4, RBM43, POLR3C, RSPH6A, ALG1L2, NRXN2, RYR1, RAG2, B3GNT6, KRT76, STX11, FAM90A1, IL9, RIMBP3, MUC6, SLC29A4, HOOK2, KIAA0040, TSPAN32, GNB5, FHDC1, ADAMTS3, OGDHL, DNAH3, ALAS2, JMJD1C, SIPA1L2, MDM4, NYNRIN, TSPEAR, IL22RA1, DCTPP1, URB1, RBM45, IFNAR1, IRS2, ADAMTS7, ZNF717, THSD1, ADCY2, GOLGA6L6, WNK1, DRD4, ARHGEF7, URB2, SALL1, STK39, ZNF750, USP42, PIGH, SHOX, ICAM4, COL14A1, TUBA3C, COMTD1, ERG, WT1, BRD4, TANGO6, HS6ST2, PRR22, CFLAR, SNAPC4, TSGA10IP, CHN1, CENPF, FHAD1, VPS13D, NT5C1A, PIAS4, ZNF99, KCNH8, NWD1, ANKRD11, TMTC4, P2RX4, SGMS2, ZPBP2, ZW10, ATXN1, OTOF, HSD17B2, C6orf89, CTSC, ZCCHC7, BCR, LHX4, RHPN2, PLIN5, FLNC, POLR3B, BSN
Column: LSA-2020-00941_TableS4.xlsx-Table_S4-Unnamed_1

Genes (123): DFFB, DCHS1, NTRK3, GLIS2, POLH, CNGA4, QPRT, RPS6KL1, PTPRQ, SDHC, IRAK3, ZBTB4, AVPR1A, IL17RE, MSRA, PCDH12, OR2T12, CABLES1, TTLL4, USP42, DDR2, CACNA1B, SHMT1, MED15, SLC35E1, GSTCD, DPPA2, ARMC3, ALMS1, PTGER1, SLC39A4, PTK2B, PCDHA8, HAUS3, CCT6A, IDNK, UMODL1, TIMP4, DYNC1H1, PI4KA, KIFC2, CELA1, USP19, UNC93B1, ITGAV, MSH3, FBXO40, PIK3CA, KAT6B, FANCD2, NAT2, ERP44, ZNF335, OR6C2, BDKRB1, F2RL2, TBX19, IBA57, PTPN21, GALC, KIAA0753, NLRP1, BRAF, PSG7, IP6K2, POLRMT, PPIG, STXBP6, PPP1R10, RBMXL3, STK32C, ELP2, SH2D3A, ZNF835, RNPEP, GIMAP6, DDX46, SEMA3E, XYLT1, DSPP, SRRM3, FAM13A, PKD1L1, DAP3, MYO1A, TXNDC2, PACRGL, MPDZ, ABCA12, ARHGAP17, HLA-DRB1, TCAIM, HLA-DQB1, PKD1, FEZF2, ATG12, ZNF787, OR2B2, PTPRU, TINAG, KCNK15, ZBED3, HECTD3, CNKSR1, TRANK1, GRIN2C, ABCC2, USP39, ZNF292, SLC22A12, WDR49, RAB11FIP5, LILRB1, QSER1, HELB, GRAMD1A, KCNH3, NCAM1, ARHGEF26, TCF7, CT47B1, PTPRF, PLD5
Column: LSA-2020-00941_TableS3.xlsx-Table_S3-Unnamed_1

Paper: PMC8321656
